Paper: PMC6322269 (part 1 of 3)
Source: Rummagene, which extracts columns of genes from supplementary tables. Genes are given as human symbols even where the study used another organism, and not in the table's order.

Column: 13072_2018_252_MOESM4_ESM.xlsx-Supplementary_data_file_3A-Unnamed_3
Caption: DhMRs and DMRs for all the different comparisons are listed in Additional files 3, **4**  Additional file 4. List of common, hyper and hypo DMRS between CLL samples and normal controls comparisons
Genes (334): ABCB11, ACOX1, ADAM23, ADAMTS16, ADARB1, ADGRL2, ADGRL3, AFDN, AFG2A, ALDH8A1, ANGPT2, AOAH, AP1M2, AP1S3, APP, APPL1, ARHGAP26, ARHGAP29, ARHGEF10, ARID2, ARL5B, ARNT2, ASPM, ATP11B, ATRNL1, ATXN1, AUTS2, BACH1, BANK1, BASP1, BCLAF1P2, BICD1, BLOC1S5, BLTP1, BMP6, BPTF, BRAF, C8orf34, CA12, CACNA1C, CACNB4, CACUL1, CAMK1D, CAPN13, CAPRIN2, CASP5, CBR4, CDC45, CDH13, CDH9, CDON, CEMIP2, CEP170, CEP63, CEP85, CFAP95, CGN, CHD2, CHL1, CHST8, CLASP1, CLYBL, CNOT2, CNOT4, CNTNAP2, COG5, COL23A1, CPD, CRACD, CSMD1, CSMD3, CSNK1A1L, CTBP2, CTDSPL2, CTNNA1, CTNNB1, CTSC, CUBN, CUL1, CUX1, CWC15, CWH43, CX3CL1, DAAM1, DDX23, DEFB115, DISC1, DLG1, DNAH10, DNAH8, DNAJC2, DNER, DPP10, EBF1, EBF2, ECPAS, EIF4G3, ELP1, EML4, ENAH, EPRS1, ERC1, ERCC5, EREG, ERVMER34-1, ESR1, ETV1, ETV6, EXOC4, EXOC6B, EYS, F11, FAF1, FAM204A, FAT1, FBLN5, FBN1, FBXO16, FCAR, FGF12, FGFR1OP2, FHIT, FMO2, FOXN3, FRMD4A, GAA, GALNT11, GAREM1, GCNT2, GNG10, GNPNAT1, GPBP1, GPC5, GPHN, HEATR1, HERC2, HIPK2, HOMER1, HS3ST4, HTT, ICE1, IGSF21, IL1RAP, IL36R, IL7, INPP4B, ISOC1, ITGB3, ITGB8, ITPR2, KANSL1, KAT2B, KCNJ18, KCNU1, KDR, KIAA0586, KIDINS220, KRAS, LBR, LEF1, LINS1, LPP, LRCH1, LRMDA, LUC7L, MACROD2, MALRD1, MAP3K5, MCF2L2, MED13, MED27, MEIS1, MIA3, MLLT1, MON2, MORC3, MRC1, MRE11, MRPS30, MSTN, MTFR1, NAP1L4, NAT1, NCK2, NCOA1, NEDD9, NFKB1, NLN, NLRP5, NR2C1, NRG1, NRXN1, NSUN6, NUBPL, NUP43, NXPE2, OPA1, OSBPL3, OXSR1, P3H2, PACRGL, PAXIP1, PCDH15, PCSK2, PDHX, PDS5B, PEAK1, PFDN1, PID1, PIEZO2, PIGU, PIGX, PKN2, PLD5, PLEKHG1, PLXNC1, PNPLA8, POM121L2, POP1, PPHLN1, PPP1CB, PPP1R12A, PRCC, PREX1, PSIP1, PSMB1, PTPRC, PTPRR, PUM1, QTRT2, RAB40B, RAD52, RASGEF1B, RBFOX1, RBM12B, RBM19, RBM26, RESF1, RETREG1, RFLNA, RGS7, RNF139, RNF152, ROBO1, ROBO2, ROCK2, RORA, RPTOR, RUSC2, SAMM50, SCAPER, SDCCAG8, SDK1, SEL1L3, SEMA3A, SENP6, SERAC1, SFMBT1, SH3PXD2B, SIM2, SKIC3, SLAIN1, SLC25A26, SLC30A5, SLC36A4, SLFN12L, SMLR1, SNRPA1, SNX14, SOHLH2, SPATA13, SPIN1, SPTLC2, SREK1, SRSF5, STRBP, STXBP5L, SUV39H2, SYT1, TAF3, TAFA2, TAL1, TAPT1, TBC1D32, TBCA, TBXAS1, TGFA, TGFBR2, THNSL2, TIAM1, TKTL2, TLCD4, TMEM117, TMEM267, TNFAIP6, TNPO3, TRIM22, TRIP13, TRPC1, TULP4, UBE2H, UBE2N, UBE3C, UPF2, USP12, USP13, VPS13A, VPS13B, VPS13D, VPS54, VTA1, WASHC3, WASHC4, WBP4, WDR27, WWOX, YJU2B, YTHDF2, YWHAQ, ZBED4, ZC3HAV1, ZDHHC14, ZFP69, ZMYM5, ZMYND11, ZNF197, ZNF227, ZNF382, ZNF407, ZNF540, ZNF546, ZNF607, ZRANB1, ZRANB3

Column: 13072_2018_252_MOESM4_ESM.xlsx-Supplementary_data_file_3B-Unnamed_3
Caption: DhMRs and DMRs for all the different comparisons are listed in Additional files 3, **4**  Additional file 4. List of common, hyper and hypo DMRS between CLL samples and normal controls comparisons
Genes (114): ABCA13, ABCC4, ACKR3, ADAM12, ADCY3, ANXA8L1, APBA2, ASGR1, ASGR2, ASS1, BCL11B, BPIFB6, CAMK1D, CAMTA1, CCL17, CCN4, CD300A, CDH4, CDYL2, CEP85L, CFAP92, CHD5, CHST11, CKS2, CSMD1, CTNNA2, DACH1, DEFB115, DEFB125, DPP6, DYSF, EEF1AKMT1, EGFR, ELSPBP1, ERC1, FAM171A1, GABRG3, GALNT18, GMDS, GPR15LG, GPR35, GREM2, GSG1L, GTSF1, H1-1, HERC2, IL31RA, KATNIP, KCNJ18, KCNJ5, KCNMA1, KIF13A, KIF5C, KISS1, KLHL38, KSR2, LOXHD1, MAD1L1, MAN1A2, MCM10, NEFL, NFIA, NOC4L, NOL8, NSUN6, NWD1, OLFM1, OTOF, PCBP3, PDE9A, PGBD4, PHF2, PKHD1, PLCL2, PPP2R5A, PRLH, PRPF38B, PRRC2C, PTPRN2, PTPRS, RAB7B, RBFOX1, RERE, RFTN1, RPGRIP1L, SAMD5, SH3TC1, SHISAL1, SLC22A12, SLITRK1, SMYD3, SRL, SRRM4, STK25, SYK, SYT17, TCERG1L, TECTA, TENM3, TMEM169, TRAPPC9, TRPV4, TTN, TTYH1, TWIST2, WDR25, WDR27, ZFAT, ZMAT4, ZNF26, ZNF490, ZNF507, ZNF579, ZNF605

Column: 13072_2018_252_MOESM4_ESM.xlsx-Supplementary_data_file_3D-Unnamed_3
Caption: DhMRs and DMRs for all the different comparisons are listed in Additional files 3, **4**  Additional file 4. List of common, hyper and hypo DMRS between CLL samples and normal controls comparisons
Genes (124): ACBD6, ADAMTSL3, ADARB2, ADK, ALDH1A1, AP1M2, ARHGEF7, ARL5B, ASB15, ATG2B, AUTS2, BASP1, BRAF, BRMS1L, BRWD1, CCDC39, CDH12, CEP170, COL23A1, COP1, COQ8A, CPT1A, CRIPTO, CRYZL1, CSMD3, CTSO, CWH43, DAB1, DARS1, DEFB115, DEFB125, DLC1, DLD, DNM3, EIF4G3, EML4, EPC1, EPRS1, EPS15, ERBIN, ERC1, ERCC5, ERICH3, FAT1, FCAR, FRY, FTO, GABRG3, GAL3ST2, GMDS, GRAMD2B, GTF3C1, HACE1, HDAC9, HEATR5B, HELZ, HLCS, IL36R, IL7, IMMP2L, IQGAP1, IRAK3, ITFG1, ITGA8, JAZF1, KCNJ18, KIDINS220, LCORL, LPP, MAPK10, MARCHF1, ME2, MOB1B, MSTN, MTX3, NBEAL1, NCOA1, NSUN6, NTNG1, OSBPL8, PACSIN2, PAK2, PEX14, PLPPR4, PLXDC2, PPP4R3B, PREPL, PRSS35, PTPRC, PYHIN1, QNG1, RAB40B, RAD51AP2, RBFOX1, RBM12B, ROBO2, ROCK2, RORA, RTCB, RYBP, SCAPER, SDCCAG8, SERTAD4, SH3GL2, SLC7A2, SMAD2, SNAP91, SOCS5, SPIN1, STOM, STPG2, STRN3, SUV39H2, TBC1D22A, TEX9, TFRC, TRIML1, VTA1, VWA8, WWOX, ZDHHC14, ZFP64, ZNF382, ZNF804B

Column: 13072_2018_252_MOESM4_ESM.xlsx-Supplementary_data_file_3E-Unnamed_3
Caption: DhMRs and DMRs for all the different comparisons are listed in Additional files 3, **4**  Additional file 4. List of common, hyper and hypo DMRS between CLL samples and normal controls comparisons
Genes (13): CCL17, CTNNA2, KCNJ2, MOS, MYO1H, NEFL, NSUN6, PHF2, TAFA2, TBC1D22A, TNFRSF10D, ZNF605, ZNF71

Column: 13072_2018_252_MOESM4_ESM.xlsx-Supplementary_data_file_3G-Unnamed_3
Caption: DhMRs and DMRs for all the different comparisons are listed in Additional files 3, **4**  Additional file 4. List of common, hyper and hypo DMRS between CLL samples and normal controls comparisons
Genes (368): ADAMTSL3, ADARB2, ADGRL2, ADGRL3, ADK, ADNP2, AFF3, AGL, ALCAM, ALMS1, ANK2, ANKH, ANKRD44, ANLN, ANO6, ANXA10, AP1AR, AP1S3, APP, ARB2A, ARHGAP32, ARHGEF7, ARID4A, ARL5B, ARSB, ASAH1, ASB15, ASXL2, ATG2B, ATP9B, ATXN1, ATXN2, AURKA, AUTS2, BCAS3, BCLAF1P2, BMP6, C18orf54, C1orf21, C6orf118, CAMK1D, CASZ1, CBLN2, CCDC91, CD2AP, CDC45, CDH13, CDKAL1, CEP120, CEP128, CEP170, CHST8, CHUK, CLIP2, CLYBL, CNTNAP2, COG5, COL12A1, COL23A1, COP1, COQ8A, CRIPTO, CSDE1, CSTF3, CTSC, CTSO, CUBN, CUL5, CWH43, CYLD, CYP2E1, CYP4V2, CYRIB, CYTH3, DARS1, DEFB115, DENND5B, DIAPH3, DMAC1, DMXL1, DNAJB7, DNAJC2, DNM1L, DOP1A, DPP10, DPP8, DRC8, DTD1, EHBP1, EIF4G3, EML4, ENAH, ENAM, EPC1, EPC2, EPRS1, ERC1, ERCC5, ERI1, EXOC4, FAM216B, FER, FGF12, FNDC3B, FOXN2, FOXP2, FRMD3, FSTL5, FTO, FUBP1, GALNT2, GCM1, GDF10, GMDS, GNG10, GPBP1, GPC5, GPR22, GRAMD2B, GRID2, GSK3B, GYS2, HACE1, HBG2, HEATR5B, HEPACAM2, HERC2, HHEX, HIBADH, HIRA, HLCS, HLTF, HYLS1, IMMP2L, INPP5A, IPO8, ITGAX, ITPR2, KAT2B, KCNG2, KCNJ18, KDM4C, KIAA0586, KIDINS220, KIF16B, KIF26B, KIRREL3, KLF12, KNTC1, KRABD3, KTN1, LARS2, LCORL, LHFPL2, LIG4, LIMS1, LIN9, LINS1, LMBR1, LNPK, LRCH1, LRMDA, LRP1B, MAD1L1, MAN1A2, MAN2A1, MANBA, MAP2K6, MBD5, MDGA2, ME2, MEF2C, MEIS2, MIA3, MINDY3, MLLT10, MOB1B, MORC3, MOS, MROH1, MRPS30, MSI2, MSRA, MSTN, MTFR1, MTR, MTX2, MTX3, MUC20, MYO3B, NAF1, NAT1, NBEA, NBPF1, NCAM2, NCKAP5, NCOA1, NDUFS4, NELL2, NFXL1, NLGN1, NLN, NLRP4, NRG1, NSUN6, NTM, NUDCD1, NUP155, NUS1, OMG, ORC4, OSBPL8, OXCT1, PARP8, PCCA, PCDH15, PCDH9, PCDHB4, PCNX1, PDE4D, PDLIM5, PFDN1, PHLPP1, PIEZO2, PIGU, PITPNC1, PIWIL1, PKN2, PLEKHG1, PLRG1, PLXDC2, PLXNC1, PNPT1, POLD3, PPP4R1, PPP4R3B, PRCP, PRDM2, PRDM9, PREPL, PRKAR1B, PROM1, PROSER1, PSMD12, PTBP2, PTPN3, PTPRC, PYHIN1, PYROXD1, QNG1, RAB11FIP2, RAB27B, RAB40B, RALGAPA1, RALGAPA2, RBFOX1, RBM12B, RCHY1, REPS1, RFLNA, RGS7, RIC1, RMDN2, RNF220, RORA, RRM2B, SAMSN1, SCAPER, SCN1A, SDCCAG8, SDK1, SEL1L3, SERPINI1, SERTAD4, SFMBT2, SIM2, SKIC3, SLC25A33, SLC35F1, SLC35F3, SLC44A1, SLC4A7, SLC6A6, SLC7A2, SLIT2, SMARCA2, SMC4, SMCO2, SMLR1, SMYD3, SNAP91, SOCS5, SORCS1, SOX5, SPAST, SPATS2, SPIN1, SPMIP7, SPRY1, SRGAP1, STAG1, STPG2, SUV39H2, SYNE2, TAF2, TAF3, TAPT1, TASOR, TBC1D22A, TBC1D23, TBXAS1, TC2N, TCAIM, TCF12, TCF15, TDRD3, TFRC, TGFBR2, TLR6, TMEM117, TMEM131, TMEM232, TMEM33, TMOD3, TNFSF13B, TOX, TPK1, TPST1, TRAPPC10, TRAPPC9, TRPM7, TTLL5, TTN, UBE2G1, UBE2H, UPP2, USP34, UTRN, UXS1, VPS13B, VPS50, VSNL1, WASHC4, WDR70, WWP1, XKR4, XPR1, YTHDC1, YWHAQ, ZBTB20, ZC3H13, ZDHHC14, ZFAT, ZFP64, ZHX2, ZNF141, ZNF169, ZNF227, ZNF268, ZNF280D, ZNF382, ZNF518B, ZNF521, ZNF540, ZNF546, ZNF638, ZNF71, ZRANB3

Column: 13072_2018_252_MOESM4_ESM.xlsx-Supplementary_data_file_3H-Unnamed_3
Caption: DhMRs and DMRs for all the different comparisons are listed in Additional files 3, **4**  Additional file 4. List of common, hyper and hypo DMRS between CLL samples and normal controls comparisons
Genes (58): ACSF3, ADAM12, ANXA8L1, ARHGEF18, CAMK1D, CD300A, CDH4, CKS2, CSNK2A1, DEFB125, DICER1, DNAH10, DPP6, FOXK1, GABRG3, GMDS, GTSF1, H1-1, HDAC4, HERC2, KRAS, KRT72, LIMCH1, LOXHD1, MYO9A, NFIL3, NOC4L, NRP1, NSUN6, OSBPL10, PDE9A, PDLIM3, PDZRN3, PGC, PRLH, PTPRN2, QKI, RAB7B, RFESD, SMYD3, SREK1, SSPN, STAT5B, STK25, TAB2, TAFA2, TAFA5, TBC1D22A, TCEA3, TMT1A, TXN2, USP12, VPS13B, VWA3B, WDR27, ZFAT, ZMAT4, ZNF605

Column: 13072_2018_252_MOESM3_ESM.xlsx-Supplementary_data_file_2B-Unnamed_3
Caption: common DhMRs and DMRs for all the different comparisons are listed in Additional files **3**  Additional file 3. List of common, hyper and hypo DhMRS between CLL samples and normal controls comparisons
Genes (1571): A3GALT2, AAMP, ABCA2, ABCA7, ABCC4, ABCG1, ABI2, ABLIM2, ABR, ABTB2, ACOT11, ACOT7, ACOX3, ACP7, ACSF3, ACSS2, ACTG2, ACTL8, ACTN1, ACTR1B, ACTR3B, ACTRT2, ACVR1C, ADAM12, ADAMTS10, ADAMTS13, ADAMTS14, ADAMTS17, ADAMTS2, ADAP1, ADARB1, ADARB2, ADCY6, ADCY9, ADGRA1, ADGRB1, ADGRD1, ADGRG3, ADNP2, ADORA2B, ADPRHL1, AFAP1, AFAP1L2, AGAP1, AGAP2, AGAP3, AGPAT3, AGPAT4, AGPAT5, AGRN, AHDC1, AHNAK, AHNAK2, AHRR, AIRE, AJAP1, AK1, AKAP1, AKT1, ALDH3A1, ALKBH7, ALX4, AMPD3, ANK1, ANKDD1B, ANKLE2, ANKMY1, ANKRD11, ANKRD33B, ANKRD60, ANKRD62, ANKS1B, ANO10, ANO2, ANTXR1, ANXA11, AP1M1, AP2A1, AP2A2, AP3D1, AP3S2, APBA2, APBB1, APMAP, ARAP1, ARC, ARF1, ARFGEF2, ARGLU1, ARHGAP23, ARHGAP33, ARHGAP35, ARHGAP39, ARHGAP40, ARHGDIG, ARHGEF1, ARHGEF10, ARHGEF10L, ARHGEF16, ARHGEF3, ARID1A, ARID1B, ARK2C, ARRB1, ASAP2, ASGR2, ASIC4, ASPG, ASPSCR1, ASTL, ATAD3A, ATAD3B, ATN1, ATP11A, ATP1A2, ATP1A3, ATP2A1, ATP2A3, ATP2B2, ATP2B4, ATP7B, ATP8B3, ATP8B4, ATP9B, ATRNL1, ATXN7L1, ATXN7L2, AUTS2, AXL, B3GAT1, B4GALNT3, B4GALT2, B4GALT5, B9D2, BAG6, BAIAP2L1, BAIAP2L2, BAIAP3, BANP, BARX1, BCAN, BCAR1, BCAT2, BCKDHA, BCL3, BCR, BDH1, BEND7, BFSP2, BHLHE23, BICRA, BIN1, BMF, BMP7, BNIP1, BNIP3L, BOK, BORCS8-MEF2B, BPHL, BPIFB4, BRD3OS, BRMS1, BRSK1, BRSK2, BSN, C10orf120, C11orf21, C17orf58, C19orf12, C19orf81, C1QL2, C1QTNF8, C1orf159, C20orf203, C2CD2, C2CD4C, C3, C4orf50, C6orf132, CABLES2, CABP2, CACNA1B, CACNA1C, CACNA1D, CACNA1H, CACNA1I, CACNA1S, CACNA2D2, CACNA2D4, CACNG2, CACNG3, CADM2, CADM4, CALY, CAMK1D, CAMK2A, CAMK2B, CAMKK1, CAMSAP1, CAMSAP3, CAMTA1, CANT1, CAPN12, CAPN5, CAPNS1, CARD11, CARD14, CASKIN1, CASZ1, CATSPER1, CATSPERG, CBFA2T3, CBX2, CCDC102A, CCDC134, CCDC159, CCDC33, CCDC40, CCDC57, CCDC61, CCDC85C, CCDC88B, CCDC88C, CCDC9B, CCL25, CCR6, CD248, CD276, CD300LG, CD37, CD55, CD58, CD7, CD74, CD81, CD96, CDC16, CDC42BPB, CDH15, CDH22, CDH23, CDH4, CDHR2, CDK5RAP2, CDKN3, CDX1, CELF5, CELSR1, CEP170B, CEP192, CEP295NL, CEP72, CERK, CERKL, CERS1, CERS3, CERS4, CFAP100, CFAP251, CFAP46, CFAP74, CFAP99, CFD, CFTR, CHAT, CHCHD6, CHD4, CHLSN, CHMP1A, CHRM1, CHRNA4, CHTF18, CIMAP1C, CIPC, CLBA1, CLDN14, CLDN7, CLEC2L, CLK3, CLN3, CLSTN3, CLTB, CLTCL1, CMIP, CMTM1, CNNM4, CNOT12, CNOT4, CNPY1, CNTN4, COBL, COL16A1, COL18A1, COL22A1, COL23A1, COL26A1, COL5A1, COL5A3, COL6A1, COL6A2, COL7A1, COL8A2, COL9A3, COLEC11, COLGALT1, COQ8A, COQ8B, CORO2A, CORO7, COTL1, COX19, COX6B2, CPAMD8, CPLX2, CPNE7, CPSF6, CPT1A, CPT1C, CRACD, CRACDL, CRAMP1, CRB2, CREB5, CREBBP, CRHR2, CRIP2, CROCC2, CRTC1, CRTC2, CRYAA, CRYL1, CSK, CSMD2, CSNK1G2, CST3, CST7, CSTB, CTBP1, CTCFL, CTDP1, CTNNA1, CTNNBIP1, CTNND2, CTSH, CTSZ, CTTN, CUEDC1, CUL2, CUL3, CUL4A, CUX1, CUX2, CXXC1, CXXC5, CYP11B2, CYP24A1, CYS1, CYTH1, CYTH4, DAG1, DAP, DAZAP1, DBF4B, DCDC2C, DCLK2, DCST1, DCUN1D4, DDB2, DDX39A, DEAF1, DEFA6, DEGS2, DENND1A, DENND3, DERL3, DFFB, DGKD, DGKZ, DHRS1, DHX37, DIO3, DIP2C, DIRAS1, DIS3L2, DISP3, DLG4, DLGAP2, DLGAP4, DLK1, DMRTB1, DNAAF5, DNAJC17, DNER, DNM2, DNMT3L, DNPEP, DOCK1, DOCK3, DOCK6, DOK7, DOT1L, DPEP1, DPH1, DPP6, DRC11, DRC7, DSCAML1, DTX1, DUS3L, DUSP15, DUSP7, DVL1, DYNC2I1, DYSF, E2F6, EDC3, EDF1, EEF1A2, EFCAB6, EFNA3, EHBP1, EHMT1, EHMT2, EIF2B5, EIPR1, ELANE, ELF3, ELFN2, ELMO1, EMC10, EMID1, EML1, EML2, ENPP7, ENTPD2, ENTPD6, ENTPD8, ENTREP2, EP400, EPHA10, EPHA2, EPHA8, EPHB2, EPHB6, EPN1, EPOP, EPS8L2, ERCC6, ERG, ERICH1, ERICH5, ESPNL, EVC2, EVI5L, EVPL, EXD3, EXOC2, EXOC3L2, EXOC7, EXOG, F7, FAAH, FABP3, FADD, FAM107A, FAM117A, FAM120B, FAM131C, FAM163B, FAM167A, FAM178B, FAM193B, FAM20C, FAM228B, FAM3B, FAM53A, FAM53B, FAM89A, FARS2, FBL, FBLN2, FBRS, FBRSL1, FBXL18, FBXL19, FBXO27, FBXW11, FCGBP, FCHO1, FDXR, FGF18, FGF6, FGFR2, FGR, FHAD1, FHOD3, FKBP8, FLT4, FMN1, FMN2, FNDC1, FOXI2, FOXJ3, FOXK1, FOXN3, FOXN4, FOXQ1, FOXRED1, FRMD1, FSTL4, FTCD, FUBP3, FUT2, FUT5, FZR1, GAA, GAB2, GABBR2, GAD1, GAK, GAL, GALNT18, GALNT2, GALNT9, GARIN5A, GAS7, GBX2, GDAP1, GDF2, GDPD5, GET4, GHRHR, GINS2, GLI2, GLIS1, GNA11, GNAO1, GNG4, GNG7, GNG8, GOLGA1, GOLGA3, GOLGA6L2, GOLM1, GORASP1, GP1BB, GPATCH8, GPC1, GPIHBP1, GPR107, GPR137B, GPR78, GPRIN1, GPSM3, GRAMD1A, GRAMD1B, GRAMD4, GREB1, GRHL3, GRID1, GRIFIN, GRIK4, GRIN1, GRIN2D, GRK1, GRK5, GRM2, GRM4, GRM8, GRTP1, GSDMD, GSE1, GSG1L, GSTP1, GTPBP3, GTPBP4, GUCA2A, GZMM, H6PD, HAS3, HCN1, HCN2, HCN3, HDAC4, HERC2, HEXD, HHATL, HHIPL1, HIF3A, HIP1, HIVEP3, HK3, HMCN2, HMGA2, HNF4A, HPCAL1, HRH2, HRH3, HSPA12B, HSPBP1, HSPG2, HTT, HVCN1, IBA57, IDH3A, IFT122, IFT43, IFT54, IGDCC4, IGF2BP3, IGFBP2, IGSF21, IGSF9B, IKBKE, IL11, IL17B, IL17C, IL17D, IL17REL, IL31RA, IL4I1, IL6R, INF2, INHBB, INPP4A, INPP5A, INPP5D, INPP5E, INSIG1, INSYN1, INTS1, IPPK, IQANK1, IQCE, IQSEC1, IQSEC3, IQUB, IRF4, IRX4, ITFG2, ITGA11, ITGA9, ITGAX, ITGB2, ITGB4, ITIH2, ITPK1, ITPKB, ITSN1, ITSN2, JAG2, JAK3, JAKMIP1, JAKMIP3, JOSD2, JPH2, JPH3, JPH4, KATNIP, KCNAB2, KCNC1, KCNC3, KCNF1, KCNG2, KCNH4, KCNJ1, KCNJ4, KCNMA1, KCNQ1, KCNQ2, KCNS2, KCNS3, KCNT1, KCP, KCTD5, KDM4B, KDM6B, KIAA0930, KIF1A, KIF1C, KIF21B, KIF25, KIF26B, KIFC3, KIRREL3, KLF10, KLF13, KLHDC4, KLHDC7B, KLHL26, KLHL40, KLK1, KLK14, KLK5, KLK6, KMT2A, KMT2B, KMT2D, KNDC1, KPTN, KRT14, KRTAP10-1, KRTAP5-5, KSR1, KY, L3MBTL4, LAMA5, LAPTM5, LCAT, LCN1, LCN10, LCN12, LCORL, LDLRAD4, LFNG, LHFPL4, LHPP, LHX4, LIF, LIG1, LIG4, LIMS2, LIN7A, LINGO1, LIPE, LITAF, LMAN1L, LMF1, LMNB2, LMO1, LMTK1, LMTK3, LMX1B, LOXHD1, LOXL4, LPCAT1, LPCAT2, LRFN2, LRP1, LRP5, LRRC14B, LRRC20, LRRC27, LRRC4B, LRRC55, LRRC56, LRRC74A, LSP1, LTBP3, LTBP4, LY6E, LY6H, LYN, LYNX1, LYRM4, LZTS2, MACROD1, MAD1L1, MADCAM1, MAEA, MAFF, MAFK, MAML3, MAN2B2, MAP2K1, MAP2K2, MAP3K12, MAP4K1, MAPK15, MAPK8IP2, MAPK8IP3, MARK4, MASP2, MATK, MATN1, MATN2, MB, MBD6, MBP, MCEE, MCF2L, MCM5, MCRIP1, MED16, MED6, MEGF11, MEGF6, MEGF8, MEIS3, MELTF, MESP1, MGLL, MGMT, MGRN1, MIB2, MICALL2, MIDEAS, MINAR1, MIPEP, MLF1, MLLT1, MLPH, MLXIP, MLXIPL, MMD2, MMEL1, MMP17, MMP2, MMP28, MNT, MOB2, MOCS3, MPP2, MPPED1, MROH1, MROH2A, MROH5, MRPL36, MSI1, MSRA, MTF2, MUC16, MUC2, MUC4, MUC5AC, MUC5B, MUC6, MVK, MXI1, MXRA7, MYBPC2, MYDGF, MYEOV, MYH14, MYH6, MYH7B, MYL3, MYLK3, MYO15A, MYO1F, MYO5B, MYO7A, MYO7B, MYO9B, MYOM2, MYRF, MYT1, NAA60, NACC2, NADSYN1, NAP1L5, NASP, NBEA, NBL1, NCK2, NCKIPSD, NCOR2, NDRG1, NDST1, NDUFA10, NDUFB7, NECAB2, NEDD4L, NEK6, NELFB, NET1, NEURL4, NFASC, NFATC1, NFATC2, NFIC, NFIX, NGEF, NIBAN2, NIBAN3, NINL, NIPAL2, NKD1, NKX1-1, NKX6-2, NLGN2, NLRP4, NLRP6, NLRP9, NMUR1, NOC4L, NOD2, NOM1, NOP53, NOS1, NOS3, NOSIP, NOTCH1, NOTCH3, NOTUM, NOVA2, NPAS2, NPBWR2, NPHP4, NPLOC4, NPTX1, NRDE2, NRXN2, NSD2, NSD3, NSFL1C, NSMCE1, NSMF, NSUN4, NTHL1, NTMT1, NTNG2, NTRK3, NTSR1, NUAK2, NUDT14, NUFIP2, NUP210, NUP210L, NYAP1, OAF, OAT, OBP2B, OBSCN, OCA2, ODAD3, OGDHL, OGFOD3, OLFM1, OLFM2, ONECUT3, OPCML, OPLAH, OPRL1, OPTC, OR2V1, OSBPL5, OSBPL7, OTOF, OTOS, OTUB1, OTX1, OXR1, P2RX5, P3H3, PACRG, PACSIN1, PADI4, PAGR1, PAK4, PALM, PANK4, PAOX, PAQR5, PARP10, PARVG, PASK, PAX5, PAX7, PCBP3, PCGF3, PCMTD2, PCNT, PCSK6, PDE10A, PDE2A, PDE4C, PDE6B, PDE9A, PDIA2, PDSS2, PDXK, PDZK1IP1, PECAM1, PEPD, PER1, PER3, PFKP, PGBD5, PGS1, PHACTR3, PHC2, PHETA2, PHF2, PHF21B, PHLDA1, PHLDB1, PHOX2A, PIAS3, PIAS4, PIGQ, PIGX, PIN1, PIP5K1C, PIP5KL1, PITPNA, PITPNM3, PITRM1, PKD1L2, PKN1, PKP1, PKP3, PLAG1, PLCD3, PLCG2, PLCH2, PLD3, PLEC, PLEKHA4, PLEKHA6, PLEKHG4, PLEKHG4B, PLIN4, PLK1, PLOD1, PLPP1, PLXNA1, PLXNA4, PLXNB1, PLXNB2, PLXND1, PMEPA1, PNMA8B, PNMT, PNPLA1, PNPLA5, PNPLA7, POC1A, PODN, POLD2, POLE, POLR2A, POMK, POP4, POU2F3, PPARA, PPFIA4, PPM1K, PPP1R16A, PPP1R1B, PPP1R1C, PPP2R2C, PPP2R2D, PPP4R4, PRAME, PRDM11, PRDM15, PRDM16, PRDM2, PRDM8, PREX1, PRG3, PRIMA1, PRKAG2, PRKAR1B, PRKCD, PRKCE, PRKCSH, PRKCZ, PRKD2, PRKN, PRL, PRLHR, PRLR, PROSER2, PRR21, PRR23E, PRR35, PRR36, PRR5, PRRC2B, PRSS22, PRSS33, PRSS50, PRSS57, PSD2, PTAFR, PTCH1, PTGER1, PTGIR, PTP4A2, PTPA, PTPN20, PTPN23, PTPN4, PTPRE, PTPRF, PTPRM, PTPRN2, PTPRS, PTPRU, PXDN, PXN, QPRT, QSOX1, QTGAL, R3HDM2, R3HDM4, RAB11FIP3, RAB11FIP4, RAB17, RAB22A, RAB27B, RAB31, RAB3B, RAB40B, RAB4B, RAB7B, RAC2, RACGAP1, RADIL, RAI1, RAMP3, RANBP1, RAP1GAP, RAP1GAP2, RARG, RASA3, RASAL3, RASGEF1A, RASGEF1C, RASGRF1, RASGRP2, RASIP1, RBBP8NL, RBCK1, RBFOX1, RBFOX3, RBM12, RBM19, RBM33, RBMXL1, RCVRN, REDIC1, RELB, RERE, RFPL2, RFPL3, RGS12, RGS16, RGS9, RHCG, RHPN1, RIMBP2, RIN1, RNASET2, RND2, RNF212, RNF213, RNF220, RNF41, RNF8, ROBO2, ROR2, RORA, RP1L1, RPA1, RPEL1, RPH3A, RPH3AL, RPL38, RPS6KA2, RPTOR, RRM2, RSPO4, RTL10, RTN4RL1, RTN4RL2, RUFY1, RUVBL1, RXRA, RYR1, SAP130, SARDH, SASH1, SAXO5, SBNO2, SCAPER, SCARB1, SCART1, SCFD2, SCGB1A1, SCN4A, SCNN1A, SCRIB, SCRT1, SCT, SCUBE1, SDC3, SDF4, SDK1, SDK2, SDSL, SECTM1, SELPLG, SEMA3G, SEMA4D, SEMA6B, SEPTIN3, SEPTIN9, SERPINF2, SETD1B, SETD3, SETD4, SFMBT2, SFT2D3, SFTPB, SFXN1, SFXN5, SGPP2, SGSM1, SH2B2, SH2D2A, SH2D3C, SH3PXD2B, SH3TC1, SH3TC2, SHANK1, SHANK2, SHANK3, SHC2, SHC3, SHISAL1, SHKBP1, SIGIRR, SIN3B, SIPA1L3, SIRT3, SLAMF1, SLC12A7, SLC17A9, SLC19A1, SLC1A5, SLC1A7, SLC22A12, SLC22A23, SLC25A41, SLC25A42, SLC27A1, SLC28A3, SLC2A6, SLC2A8, SLC35D4, SLC35H1, SLC45A4, SLC4A2, SLC66A2, SLC6A12, SLC6A18, SLC6A19, SLC6A3, SLC6A4, SLC6A7, SLC7A7, SLC8A2, SLC9A1, SLC9A3, SLC9D1, SLCO2A1, SLIT1, SLIT3, SMARCA4, SMARCD3, SMIM17, SMIM43, SMOC2, SMUG1, SMURF1, SNAP47, SNAPC2, SNAPC4, SND1, SNED1, SNTA1, SNTG2, SNX25, SNX29, SNX30, SNX8, SNX9, SORBS3, SORCS2, SOX5, SOX6, SOX9, SP6, SPACA3, SPATA13, SPATC1, SPDEF, SPEG, SPI1, SPIRE2, SPMIP3, SPNS3, SPON2, SPPL2B, SPRED3, SPTBN2, SRC, SRCIN1, SS18L1, SSC5D, SSH1, ST3GAL3, STARD10, STK10, STK11IP, STK24, STK3, STK32B, STK32C, STRBP, STT3A, STX1B, STXBP1, STXBP2, SUFU, SULT2B1, SULT4A1, SUMF1, SUMO3, SUN1, SUPT5H, SURF2, SV2A, SVOP, SVOPL, SWI5, SYCE3, SYCN, SYNDIG1, SYNGR1, SYNGR4, SYNM, SYT7, TAF15, TAF4, TAFA5, TAL1, TANGO2, TBC1D14, TBC1D22A, TBCB, TBCD, TBXAS1, TCEA2, TCERG1L, TCF25, TCFL5, TDRD12, TDRD9, TDRP, TEAD1, TEAD2, TEAD4, TECPR2, TECR, TECTA, TEPSIN, TESC, TET3, TEX29, TEX36, TEX44, TFDP1, TFF1, TFF2, TGIF2, THAP4, THBS2, THEMIS2, THOP1, THRA, TICAM1, TIPE1, TJP1, TLE3, TLN2, TM4SF19, TMCO4, TMEFF1, TMEM114, TMEM120A, TMEM120B, TMEM131, TMEM132B, TMEM132C, TMEM132D, TMEM143, TMEM151A, TMEM161A, TMEM163, TMEM175, TMEM178B, TMEM181, TMEM184B, TMEM200B, TMEM204, TMEM255B, TMEM278, TMEM53, TMEM63C, TMEM89, TMEM92, TMPRSS2, TMPRSS6, TNFRSF1B, TNFSF9, TNNI1, TNRC18, TNS1, TNS3, TOGARAM2, TOP1MT, TOP3B, TOR4A, TOX2, TP53AIP1, TP73, TPGS1, TPM4, TPO, TPPP3, TPST2, TRAF2, TRAK1, TRAPPC10, TRAPPC12, TRAPPC9, TRARG1, TRIM17, TRIM35, TRIM5, TRIM65, TRIM68, TRIO, TRIOBP, TRNP1, TRPM2, TRPM4, TRPM6, TRPV2, TRRAP, TSNARE1, TSPAN11, TSPAN17, TSPAN18, TSPAN5, TSPAN9, TSPEAR, TTBK1, TTC23, TTC34, TTC38, TTC39A, TTC6, TTC7B, TTLL10, TTLL8, TTLL9, TTYH3, TUBGCP3, TUBGCP6, TYK2, U2AF2, UBAC1, UBAC2, UBASH3A, UBASH3B, UBE2G2, UBE2J2, UBE2M, UBE2V2, UBXN6, UCKL1, UCMA, UGT8, ULK1, UMODL1, UNC13A, UNC5A, UNC5B, UNC79, UNKL, UQCRHL, UROC1, USH1C, USP20, USP34, USP54, UST, UVSSA, VAV1, VAV2, VDR, VIPR2, VOPP1, VPS13A, VPS13B, VPS37D, VRK3, VWA5B1, WASF2, WBP1L, WBP2, WDR20, WDR27, WDR43, WDR45B, WDR86, WDR88, WFIKKN2, WFS1, WIPF1, WNK2, WNT4, WNT5A, WNT5B, WNT7B, WSB2, WSCD1, XKR5, XKR7, XXYLT1, YIPF2, ZBTB38, ZBTB4, ZBTB46, ZC3H3, ZCCHC24, ZDHHC12, ZDHHC14, ZDHHC24, ZFAND3, ZFHX3, ZFHX4, ZFP36L2, ZFP42, ZFP62, ZFPM1, ZFYVE28, ZMYM2, ZNF160, ZNF195, ZNF236, ZNF276, ZNF316, ZNF384, ZNF423, ZNF469, ZNF488, ZNF516, ZNF536, ZNF558, ZNF579, ZNF623, ZNF628, ZNF704, ZNF750, ZNF77, ZNF775, ZNF783, ZNF784, ZNF846, ZNF85, ZNFX1, ZNHIT1, ZP1, ZSCAN1, ZSCAN18

Column: 13072_2018_252_MOESM3_ESM.xlsx-Supplementary_data_file_2E-Unnamed_3
Genes (331): ABCA2, ABR, ACTR1B, ACTR3B, ADAM12, ADAMTS3, ADARB2, ADCK2, ADGRA1, ADPRHL1, AFAP1L2, AGAP1, AGPAT3, AGPAT4, AHNAK2, AJAP1, AK1, AKT1, ANKMY1, ANKRD11, AOPEP, ARHGAP35, ARHGAP39, ARHGEF1, ARHGEF10, ARHGEF16, ASPG, ASTL, ATAD3A, ATAD3B, ATP11A, BAIAP2L2, BANP, BARD1, BICRA, BMP7, BPHL, C11orf21, C1QTNF8, C1orf159, C3, CABP1, CACNA1B, CACNA1H, CACNA1I, CAMK2B, CAMKK1, CAMTA1, CAPN12, CASKIN1, CBFA2T3, CCDC6, CCDC88C, CD248, CD37, CD81, CDH4, CEP126, CEP72, CERK, CERS1, CFAP46, CFD, CHFR, CHLSN, CHRNA4, CHST11, CIMAP1C, COL18A1, COL26A1, COL6A1, COL9A3, COLGALT1, CPT1A, CRADD, CRAMP1, CRYL1, CTCFL, CTDP1, CTIF, CTNNAL1, CTTN, CYP11B2, DENND3, DIP2C, DLGAP4, DNMT3L, DPEP1, DUS3L, DYM, DYNC2I1, EFCAB6, EHMT1, EIPR1, ENTPD2, ENTREP2, EP400, EPHA10, EPHB2, EPS8L2, ERICH1, ESPNL, ESYT2, EVPL, EXOC2, EXOG, F7, FAM193B, FAM53B, FAM89A, FCGBP, FHOD3, FLT4, FOXK1, GAK, GALNT9, GBX1, GLCE, GOLGA3, GP1BB, GPC1, GRAMD4, GRHL3, GRID1, GRIK4, GRIP1, GRK1, GRM4, GSDMD, GSG1L, HCN1, HCN2, HEXD, HS6ST3, IGF2BP3, IGFN1, IL17C, IL17D, IL4I1, INKA2, INPP5A, IPPK, IQCE, IRF4, ITPK1, ITSN1, KCNAB2, KCNQ2, KCNT1, KIAA0319L, KIF1A, KLHDC7B, KMT2D, LAMA5, LCN10, LCN12, LHPP, LMTK1, LMTK3, LPCAT2, LRRC14B, LRRC56, LYNX1, MAD1L1, MADCAM1, MAEA, MAPK1, MAPK8IP3, MCRIP1, MEGF6, MLLT1, MLXIP, MLXIPL, MOB2, MROH1, MRPL36, MTUS2, MUC5B, MUC6, MYH6, MYO7B, MYT1, MYT1L, NACC2, NCOR2, NDUFA10, NFATC1, NINL, NKD1, NKX1-1, NOC4L, NOSIP, NPHP4, NRG3, NUDT14, OGFOD3, OPCML, OPLAH, OSBPL6, P2RX5, P2RY14, PACSIN1, PAH, PASK, PCBP4, PCGF3, PCMTD2, PDE10A, PFKP, PHLDB1, PITPNM3, PITRM1, PKN1, PKP3, PLCH2, PLD3, PLEC, PNPLA7, POLE, PPARA, PRDM16, PRKCZ, PRR21, PRRC2B, PRSS57, PSD2, PTPA, PTPRN2, R3HDM4, RAB11FIP3, RAB3B, RAB4B, RAI1, RAP1GAP, RASA3, RASGEF1C, RBCK1, RBFOX3, RERE, RGS12, RGS9, RIMBP2, RNASET2, RP1L1, RPH3AL, RPTOR, RYR1, SAP130, SASH1, SATB2, SBNO2, SCN5A, SCRIB, SEMA3G, SEMA4D, SETD1B, SETD4, SHISAL1, SLC12A7, SLC1A5, SLC66A2, SLC6A19, SLC6A3, SLC9A3, SLC9D1, SND1, SNTG2, SPDEF, SPON2, SPPL2B, SPTBN2, SRC, STK24, STRBP, SUMO3, SUN1, SURF2, SVOPL, SYNM, TAF4, TAFA5, TANGO2, TBCB, TBCD, TBXAS1, TCEA2, TCF25, TFDP1, TMEM120B, TMEM131, TMEM161A, TMEM278, TMEM92, TMTC3, TOP1MT, TOR4A, TPGS1, TPO, TRAF2, TRAPPC9, TSNARE1, TSPEAR, TTC34, TUBGCP6, UBAC1, UBE2J2, UNKL, UROC1, USF1, USH1C, VAV2, VDR, VIPR2, VSTM5, WDR27, WDR45B, WNK2, WNT5B, WRN, XXYLT1, ZBTB46, ZC3H3, ZFPM1, ZFYVE28, ZNF160, ZNF236, ZNF276, ZNF516, ZNF558, ZNFX1, ZSCAN1
